Paper: PMC5896562 (part 54 of 67)
Gene lists read by software from the paper's tables and supplementary files (Rummagene). Names were converted to human gene symbols, whatever the organism studied; row order is not kept.

Column: NIHMS882515-supplement-Supp_Table_4.xlsx-GSEA_Genesets_Analyzed-TIMM10
Caption: to annotate differentially enriched biological pathways (Fig. 2b, c, Extended Data Fig. 4, and **Supplementary Table 4a–f**)
Genes (372): AARS1, ABCC5, ABCF1, ABL1, ACBD3, ACP5, ACTB, ACTG1, ACTR5, ADAMTS15, AEBP1, AGO1, AIP, AKIRIN1, ALDH2, ALG1, ALG6, AMD1, ANKRD12, APOBEC3C, ARSL, ASIC1, ASRGL1, ASS1, ATG16L2, ATP2B1, ATP6V0A4, AVL9, BAX, BCAS1, BCKDK, BOK, BRCA1, BTBD6, C1orf216, CAPRIN2, CARD10, CASP10, CASP6, CBLB, CCNB2, CCNE2, CCNH, CCT6A, CD81, CDC42, CDCA2, CDCA5, CDK1, CDK11A, CDK9, CDON, CELF2, CEP290, CEP72, CHML, CIAO1, CKS1B, CKS2, CLN8, CMAS, COL15A1, COLGALT1, COPA, COPZ1, COX7A2, CPM, CREB1, CRISPLD1, CSF1, CTNNA1, CTSA, CUEDC1, CXADR, CYB5R3, CYCS, CYLD, CYP1B1, CYP26B1, DDB2, DDR1, DDX21, DENND2A, DGAT2, DGKI, DICER1, DOCK7, DOLPP1, DTNA, DYNC1H1, E2F1, E2F6, E2F7, EBF4, EEF1B2, EIF1, EIF2B4, EIF2B5, EIF4A3, ELOVL5, ENPP6, EPRS1, ERGIC1, ESD, ETNK1, EVL, EXOSC7, FABP6, FAH, FAM117B, FASTK, FGFR3, FKBP5, FMR1, FOSL2, FOXK1, FRAT2, FST, FXR2, GADD45A, GADD45G, GAS6, GCNT2, GFPT1, GLG1, GLMN, GLRX, GLUD1, GNG4, GPNMB, GPRASP1, GSAP, GSTM3, GTF3A, GTF3C1, H2AX, HACE1, HDAC2, HDAC4, HDGF, HIPK1, HIPK3, HIVEP2, HMGA1, HMGB1, HMGB3, HMGN4, HSD17B11, HSD17B8, HSD3B7, HSPB1, HTRA1, ID3, IFNGR1, IL6R, ING3, INPP1, INPP4B, INSIG2, INTS11, IRAK2, ITGAE, ITGB5, IVNS1ABP, JMJD1C, KALRN, KHSRP, KLHL11, KRR1, LAMC1, LAPTM4A, LBH, LGALS3BP, LGMN, LMNB2, LMO1, LPAR2, LPCAT1, LPIN1, LRP1, LRRC27, LRRC8B, LRRC8C, MAP2K3, MAP3K14, MAP3K5, MAPK13, MAPKAPK2, MBP, MCAM, MCRIP2, MED23, METTL21A, MIA, MINK1, MLLT3, MPDZ, MRPL13, MRPL15, MRPS15, MST1, MTF2, MTHFD2, MYL6, MYO6, NAAA, NABP1, NDC1, NFATC1, NFKB1, NFKB2, NFS1, NIF3L1, NLRC5, NMB, NPAS2, NRIP1, NRP1, NSMAF, NSRP1, NT5DC3, OBSL1, OS9, P4HA2, PARP14, PAX8, PBK, PCDH11X, PCGF2, PCGF5, PDE7A, PDPR, PELO, PEX2, PEX6, PFDN6, PGS1, PI4K2A, PIGH, PIGK, PIK3C3, PIM1, PLD1, PLEKHO1, PLS1, PMM1, POGZ, POLE, POLI, POP7, PPP1R12A, PPP2CB, PRDX4, PRKCD, PRPF40A, PRPF6, PSD3, PSENEN, PSMA6, PSMA7, PUM2, PWP2, PYGO1, RAB28, RAB3GAP1, RALGPS2, RAMP1, RANBP9, RAP1B, RASD1, RASSF7, RBM26, RBMS1, RCBTB1, RCN1, RCOR3, RETSAT, RHOA, RNASE4, RPP38, RPS16, RPS23, RPS3A, RXRA, SCARA3, SEH1L, SELL, SENP1, SERINC5, SFMBT2, SGK2, SIDT2, SIRT4, SIX5, SLC10A3, SLC1A1, SLC25A22, SLC25A33, SLC25A4, SLC2A10, SLC2A4, SLC30A5, SLC39A14, SLC39A7, SLC9A1, SLK, SMC1A, SMC3, SMURF1, SNRPD2, SPC25, SRP9, ST13, ST3GAL4, SUCO, SURF2, SYNGR1, SYNM, TAF11, TAOK1, TARBP2, TCEAL9, TCF7L1, TCF7L2, TDG, TGFB1I1, THRA, TIMP3, TLN2, TMEM54, TNFAIP3, TNFSF13, TNPO1, TNRC18, TOLLIP, TOMM40, TOP3A, TPM1, TPR, TRIM37, TRIM6, TRIM62, TRIP6, TSLIG3A, TSPAN3, TUBG2, TWSG1, TXNDC17, TYMS, UACA, UBE2Q2, UBXN8, UCP2, UHRF2, USP1, VHL, WRN, XAB2, XPA, YARS2, ZBTB17, ZBTB47, ZFYVE9, ZKSCAN2, ZMAT5, ZNF12, ZNF136, ZNF292, ZNF367, ZNF395, ZNF552, ZWINT

Column: NIHMS882515-supplement-Supp_Table_4.xlsx-GSEA_Genesets_Analyzed-FH
Caption: to annotate differentially enriched biological pathways (Fig. 2b, c, Extended Data Fig. 4, and **Supplementary Table 4a–f**)
Genes (366): ABCA2, ABCC1, ACAT2, ACOT7, ACSL3, ACYP2, ADAM10, ADAM9, ADAMTS18, ADCY7, ADRB2, AHSA1, AK1, AKR1B1, AKT1S1, ALG2, APBB2, APOE, ARF6, ARFGAP2, ATAD2, ATF5, ATP5F1C, ATXN1, B3GALT6, BAG4, BAMBI, BBLN, BICC1, BIK, BIRC3, BLM, BMP6, BRIP1, BRSK2, BTBD2, C1QTNF1, CAMK2D, CAMSAP1, CANX, CARM1, CASP7, CAV2, CCAR2, CCNH, CCNYL1, CCP110, CCSER2, CD36, CD74, CD83, CDC34, CDC42, CDK11A, CDK2AP1, CDK6, CDK9, CENPF, CENPV, CERS6, CHD4, CHD9, CKS1B, CMBL, COPS3, CORO1C, CPD, CPSF1, CREB3L2, CSE1L, CSNK1D, CTSO, CUL9, CUTA, DAAM1, DAB2, DAP3, DCUN1D2, DCX, DDR1, DEDD, DEK, DENND5A, DERL2, DGCR2, DICER1, DNASE2, DPH3, DPH7, DSCAM, DSTYK, DXO, E2F1, E2F4, EHD3, EIF2B2, EIF2B5, EIF2S1, EIF4B, EIF5, EMG1, EMP1, ENOSF1, EPB41L4A, ETFRF1, FEN1, FKBP11, FKBP1A, FLYWCH1, FOLH1, FOSL2, FXYD5, GABRB3, GADD45A, GBF1, GET1, GINS1, GMFB, GMPPB, GNB4, GPR37, GPX1, GRIPAP1, GTF3C2, GTF3C4, GTPBP1, GTPBP4, H2AZ2, HDAC1, HEATR6, HERPUD1, HEXIM1, HEY2, HHAT, HIRA, HSF4, HSP90B1, HSPA13, IDH3A, IFI16, IFITM1, IGSF3, IKBKB, IKBKE, IKZF2, IL10RB, INAVA, INPP1, INTS12, IPO7, IRAK1, ITGA2, ITPRID2, JOSD1, JPT1, KANK2, KCNK2, KCNQ5, KCTD12, KIAA2013, KIF2C, KIF4A, LCP1, LDHB, LIMK2, LIPA, LMTK2, LOX, LPAR2, LPCAT3, LST1, M6PR, MACIR, MAK16, MAP1LC3B, MAP3K2, MAPK1, MAPKBP1, MCM2, MDM4, MED17, METTL27, METTL5, MIA3, MLKL, MOB1A, MPDZ, MRPL23, MRPL35, MTDH, MTHFD1, MTMR2, MYADM, MYBL2, MYLIP, MYO5C, NAE1, NAPG, NDUFS3, NDUFS4, NDUFS5, NEDD4, NEO1, NFKB1, NGFR, NIFK, NIPAL4, NKRF, NME1, NNT, NOTCH2, NR2F2, NRG2, NRIP1, NRP1, NSD2, NUDT16, NUDT21, NUSAP1, OAT, OLFML2A, OLIG1, OXCT1, P2RX4, PARP1, PCYT2, PDCD4, PDLIM3, PEX3, PGAP4, PGF, PIM1, PIP5K1A, PLA2G12A, PLD2, PLEKHF2, PLGRKT, PLOD2, PLPP1, PNPLA3, POGLUT2, POLL, POLR1F, PRDM4, PRDX1, PRDX6, PRKCI, PRNP, PRPF6, PSEN1, PSMA7, PSMC3, PSMF1, PTPN12, PTPRE, RAB6C, RALA, RALGDS, RB1, RCC1, RELL1, RHOB, RIF1, RND2, RNF31, ROCK1, RPA3, RPS24, RPS3A, RRAS2, RSF1, RTP4, RUNX1, SAMD4A, SAT1, SC5D, SCAND1, SEC16B, SEC23IP, SEC61A2, SEMA3B, SEMA3E, SENP7, SFXN3, SH3BP1, SIAH2, SIRT4, SIRT6, SLC12A2, SLC16A3, SLC19A1, SLC23A2, SLC25A11, SLC25A12, SLC3A2, SLC7A5, SLC7A6, SLIT1, SMAGP, SMC1A, SMPD1, SNTB2, SNX8, SOD3, SOS2, SPTLC1, SRPRB, ST6GALNAC4, SUPV3L1, SYNE1, SYNJ2, TACC3, TALDO1, TAMALIN, TAOK1, TAPBPL, TARBP1, TESK1, TFPI2, TGFA, TGFBR2, TLE5, TLK1, TMEM144, TMEM184B, TMX1, TNFSF13, TPT1, TRIP12, TRPC1, TRPC4AP, TSPAN13, TSPAN7, TTK, TUBGCP4, TXNRD2, UACA, UBE2G1, UBE2N, UBE2T, UBL3, UBXN7, UQCR11, UQCRB, URM1, USP24, USP3, USP34, VDAC3, VTI1B, WASF1, WDR4, YIPF3, ZDHHC14, ZDHHC18, ZDHHC2, ZKSCAN4, ZMYND11, ZNF14, ZNF177, ZNF286A, ZNF432, ZNF468, ZNF688, ZNF74, ZNF747

Column: NIHMS882515-supplement-Supp_Table_4.xlsx-GSEA_Genesets_Analyzed-PDHX
Caption: to annotate differentially enriched biological pathways (Fig. 2b, c, Extended Data Fig. 4, and **Supplementary Table 4a–f**)
Genes (365): ABAT, ACBD3, ACKR3, ACOT7, ACTB, ACTR2, ADAM17, ADAMTS3, ADCK2, ADGRA3, ADGRL1, ADM, ADNP, ADRM1, AFF1, AGMAT, ALDH18A1, ALG5, ANG, APBB3, APPBP2, ARFGAP3, ARHGEF10, ARHGEF16, ARHGEF2, ARID4A, ARID5B, ARNT2, ATF4, ATP5MC3, ATP6V1C1, B4GALNT1, BAP1, BCR, BIRC7, BIVM, BMAL1, BMPR1A, BTG2, CALML4, CANX, CAP1, CAPZA2, CASP3, CCND1, CCNL1, CCP110, CCT6A, CD72, CD81, CD82, CD83, CDC14B, CDC42EP5, CDK11B, CDK8, CEBPD, CELF1, CENPF, CENPH, CENPN, CHAF1B, CHD6, CHI3L2, CHRM1, CHRNB1, CHST2, CILK1, CNTRL, COPS6, COX7A2, CTAG2, CTSA, CTSD, CTSV, CYFIP1, CYP27B1, DCBLD1, DCK, DCPS, DDIT3, DDIT4, DEDD, DGKZ, DHCR24, DHCR7, DHX16, DKK3, DNAJB5, DNAJC6, DONSON, DUSP26, DYRK2, E4F1, EIF2B3, EIPR1, ELOB, ELOVL6, EMC10, EML2, ENPP5, ENTPD5, EPDR1, ERGIC1, ETS1, EXTL1, F12, FAF1, FAM162A, FAM174B, FARSA, FBP1, FES, FSTL1, FTL, FZD4, GALK1, GALNT4, GARIN5A, GATM, GFPT1, GGA3, GK3, GLUD1, GNAI1, GNG11, GPR158, GPX1, GRPEL1, GSTO1, GTF3C3, GXYLT1, HAUS3, HAX1, HBP1, HDAC9, HLA-DRA, HMOX1, HS6ST1, HSPA8, HYLS1, IDE, IDH3B, IER3IP1, IFI16, IFIT2, IFT46, IMPA2, INO80D, INTS10, IP6K2, IRF7, ITGA4, ITPRID2, JPH1, JUN, KAT6A, KIF15, KIF23, KLF10, KLHL12, KRIT1, KRR1, LAMA4, LANCL1, LGALS1, LGR5, LIMK2, LMBR1, LOX, LRIF1, LSM2, LTN1, LYPD3, LYPLA2, MAMLD1, MAP2, MAPK8, MAZ, MCUB, MDK, ME2, MED30, MID1IP1, MLF2, MMP14, MOGS, MORF4L1, MPZL2, MRE11, MRPL52, MYG1, MYH10, MYL6B, NBN, NDUFB2, NDUFS3, NET1, NFYC, NINJ2, NIP7, NME2, NOP16, NOP56, NPNT, NR2F2, NRF1, NRG4, NRP1, NRXN1, NUCB2, NUDT5, NUP43, NUPR1, ODF2, OGA, OGFOD3, ORC5, ORC6, P2RX7, P4HB, PAG1, PAIP2B, PC, PCCA, PEX1, PEX7, PFN2, PIGW, PKN1, PLAG1, PLK2, PLTP, PODXL, POLD4, POM121, POMT1, POP7, PPA1, PPCDC, PPFIBP2, PPIB, PPP1R26, PPP2R1A, PRAME, PRC1, PREP, PRICKLE1, PRIM1, PSMB1, PSMC3, PTTG1, RAB3GAP2, RAD23B, RALA, RANBP9, RAPGEF2, RCN1, RELA, RESF1, RHOB, RHOC, RIPK2, RMND5B, RNASEH2B, RNASEL, RNF115, RNF19A, RNH1, ROBO1, RPAP2, RPL14, RPL38, RPS2, RPS25, RPS6KA1, RSF1, SCAMP3, SCCPDH, SCHIP1, SDC3, SDC4, SDHAF3, SEC24D, SELL, SGK2, SGK3, SH3BGR, SHOC2, SIPA1L3, SIRT5, SKAP2, SLC22A4, SLC25A5, SLC38A1, SLC47A1, SLC4A11, SLC6A6, SLC6A8, SLC71A1, SLFN12, SLITRK1, SMAD4, SMARCD3, SMG1, SNAPC4, SNRPA1, SNX2, SOCS5, SOX4, SPACA9, SPRY2, SSR3, STAMBP, STARD5, STC2, STK17A, SUPT5H, SUSD5, TAPBP, TARBP1, TBC1D31, TEX2, TGFBR3, THY1, TK2, TM2D3, TMEFF1, TOMM40, TOPORS, TOR3A, TOX, TPD52, TPX2, TRAPPC6A, TRIAP1, TRIB2, TRIM5, TSPYL2, TUT7, TXN, UBAP2L, UBE4A, UBL3, UBR5, UBXN8, UTP11, VPS18, WASF3, WDR33, WDR59, WNK1, XBP1, YPEL1, ZBTB20, ZFX, ZFYVE21, ZMYND11, ZNF281, ZNF429, ZNF473, ZNF532, ZNF536, ZNF669, ZNF708

Column: NIHMS882515-supplement-Supp_Table_4.xlsx-GSEA_Genesets_Analyzed-TIMM13
Caption: to annotate differentially enriched biological pathways (Fig. 2b, c, Extended Data Fig. 4, and **Supplementary Table 4a–f**)
Genes (359): ABHD10, ACO1, ACP6, ACSL4, ACSS2, ACTR2, ADAM11, ADAM12, ADAMTS4, ADCY3, ADD3, ADGRB2, AHCYL1, AKAP9, AKT1, AKT3, ALG8, ALKBH2, ANKS6, APLP1, ARHGDIA, ARID4A, ARL14EP, ARPC2, ASB13, ASB3, ASB7, ATF4, ATP2B1, ATP6V1D, ATXN1L, AXIN1, BAG4, BAX, BEST1, BHLHE41, BID, BIVM, BNIP2, BSG, C5, C6orf120, CACFD1, CACUL1, CAMSAP1, CAND1, CAPN3, CAPN7, CASP2, CASP7, CBY1, CC2D1A, CD33, CD47, CD81, CDC25A, CDC42SE1, CDC45, CDK2, CELSR2, CENPI, CGGBP1, CNOT9, COMMD4, CPD, CREBZF, CREM, CSPP1, CSRNP1, CTCF, CXADR, CXCL16, DBN1, DCAF6, DDOST, DERL1, DGCR6, DOCK9, DPH1, DPM3, DST, DUSP1, DUT, DYRK1B, E2F1, EFEMP2, EHD4, EIF2AK1, EIF2B4, EIF2D, EIF4G1, EP300, ERGIC3, ESPN, ETFB, EYA3, F11R, FAM171A2, FBXO32, FBXO44, FCHO2, FHL1, FOS, FRS2, FTL, G6PD, GGA1, GNPDA1, GOPC, GPHN, GPX1, GREB1, GSTA4, GTF2H2C, H2AX, HDAC4, HDAC8, HEY2, HIBCH, HIPK3, HLCS, HLTF, HMBS, HMG20A, HNRNPA3, HOMER1, ICMT, ID4, IFNGR2, IFT46, INCENP, INHA, IP6K2, IQGAP1, IRF9, ITM2B, KAT2A, KCTD14, KIF2A, KY, LANCL1, LCOR, LDOC1, LIMA1, LIMK1, LIPA, LMNB2, LTBP4, LTK, LUM, LYN, LZTFL1, MAP3K14, MAP4K5, MBIP, MCAM, MCL1, MCMBP, ME3, MEGF6, MELTF, METTL9, MINPP1, MKS1, MMP2, MOB3B, MPZ, MRPL48, MRPL51, MTCL1, MX1, MYB, MYBL2, MYRF, NAB2, NAP1L1, NAPA, NARF, NCK2, NDE1, NDUFAF4, NDUFS4, NDUFS7, NECAP2, NECTIN2, NF2, NFE2L1, NFIA, NFIL3, NFYB, NINJ1, NMT1, NRGN, NRTN, NUBP2, NUP205, NUPR1, OXA1L, PABPC4, PAM, PARP3, PAX6, PBDC1, PDP1, PELI2, PER1, PIEZO1, PIGB, PIGF, PIGU, PIK3R3, PIM1, PLAC1, PLD1, PLEKHB2, POFUT4, POLB, POLR1A, PPARA, PPIF, PPIL2, PPM1F, PPP1R18, PPP1R35, PRCP, PRDX6, PRKCA, PRKCE, PRKD1, PSMB2, PSME3, PTK7, PTMS, PTPRJ, PTRH1, PTTG1, PURA, RAB11FIP5, RAB27A, RAB34, RABEPK, RAD21, RAPH1, RB1, RBM3, RBMS1, RBSN, RCN3, REV3L, RFC3, RHOA, RHOT1, RNASE1, RNF146, RNF220, RPL13A, RPL32, RPP40, RPS10, RPS26, RPS3, RRAS2, RRM2, RSBN1, RSF1, RTRAF, S1PR2, SACK1D, SAMD4A, SC5D, SCAF11, SCCPDH, SDCBP2, SEH1L, SEL1L3, SEMA3C, SENP2, SEPHS2, SETDB2, SF3B1, SFRP1, SHMT1, SIK3, SIRT5, SKA1, SLC25A14, SLC25A15, SLC2A1, SLC38A1, SLC39A1, SLCO4A1, SLF2, SMARCC2, SNRPB2, SNRPD2, SNX7, SORT1, SPCS3, SPEN, SPTSSA, SRRT, STK11IP, STK4, STXBP6, SYNCRIP, SYNE2, SYNPO, TARBP2, TARDBP, TBL1X, TCERG1, TDRKH, TESK2, TFRC, THAP8, THRAP3, TIMM23, TK1, TLE5, TMEM163, TMEM178A, TMOD3, TNS3, TOP1, TOPORS, TP53INP1, TPST2, TRAF3IP2, TRAK1, TRAPPC4, TRIAP1, TRIM11, TRMT6, TRRAP, TSC1, TST, TUBB2A, TXN, TXNDC12, UBE2I, UBR5, UBXN4, ULBP2, UQCR10, VAMP4, VAX1, WAPL, WASL, WDR75, WHR1, WIPI1, WWP1, YIPF6, ZCCHC24, ZMYM4, ZNF17, ZNF202, ZNF217, ZNF516

Column: NIHMS882515-supplement-Supp_Table_4.xlsx-GSEA_Genesets_Analyzed-NT5M
Caption: to annotate differentially enriched biological pathways (Fig. 2b, c, Extended Data Fig. 4, and **Supplementary Table 4a–f**)
Genes (359): ABCC5, ABL1, ACKR3, ACOT13, ADAM10, ADAMTS7, ADM5, ADPRHL1, AFG3L2, AIP, AKAP7, ALDH6A1, ALDH7A1, ALG6, ALOX15, ANAPC5, ANKRD36B, AP1S2, APOC1, ARFGEF3, ARG2, ARHGEF3, ARHGEF6, ARID4A, ARID5B, ARPC4, ATP5MC3, ATP5PO, AVPI1, BAD, BAG1, BAG4, BAHCC1, BBC3, BCAP31, BCR, BPTF, C5orf34, CA2, CACNB3, CAMKK1, CASP4, CBY1, CCDC47, CCN2, CCNDBP1, CCNT2, CD164, CD36, CD81, CD9, CDC42, CDH2, CDK12, CIB1, CITED4, CLEC2D, CLIP2, CMTM7, COL18A1, COL4A6, COMMD1, CPNE7, CREB1, CRLS1, CSGALNACT1, CSNK2A1, CTCF, CTH, CTNNAL1, CTTN, CX3CL1, CYB5A, CYB5R5, DBF4, DCTN3, DDB2, DEPDC1B, DKC1, DLG4, DLST, DMC1, DOCK5, DPY19L1, DUSP6, DUSP7, DUSP9, DYNC1I1, DYSF, E2F6, EBNA1BP2, EDEM2, EFHD2, EIF2B5, EIF2S1, EIF4A1, EIF5B, ELL, EMG1, ENO3, EPB41L5, EPS8, ERAP1, ETFDH, F3, FAH, FBLIM1, FKBP11, FLAD1, FLNA, FLOT2, FOSL1, FOXN3, FPGT, GALNT2, GALNT3, GDF10, GDNF, GDPD5, GEM, GFPT2, GJA1, GNL1, GNPAT, GOLGA5, GORASP2, GPC1, GPR107, GSDME, GSK3B, GSN, GSPT1, H3-3B, HDAC2, HDAC6, HEXIM1, HIKESHI, HINT1, HMGA1, HMGN2, HOOK2, HOXD8, HRK, HSPA2, IFNAR1, IQGAP1, IRF7, ITPR2, KIF11, KIF20A, KIF23, KIF4A, KIF9, KLF6, KRAS, KRCC1, LAMP2, LARGE1, LARP1, LCOR, LDHA, LINGO1, LMAN1, LMO7, LOX, LUC7L3, LY96, MACIR, MAGEB6, MAP4, MAP7D3, MAPKAPK2, MAX, MBNL1, MCM2, METTL2A, MFAP2, MFSD6, MINK1, MKKS, MMP11, MMP15, MPG, MRPL34, MRPL44, MRPS12, MRPS18C, MSH2, MUL1, MVK, MYC, MYL12A, NAXD, NCOA6, NDUFS7, NDUFS8, NF2, NFYA, NGFR, NID1, NIPA2, NISCH, NME3, NOD2, NT5E, NUSAP1, OAT, OSR2, PABPC1, PAFAH1B2, PAK1, PCLAF, PCM1, PDGFA, PEX1, PEX2, PFKFB4, PGS1, PHB1, PIGC, PIGM, PIP4K2A, PIP5K1C, PKNOX1, PLA2G6, PLK4, PLP2, PNO1, POLI, POLR2E, PPIC, PPIH, PPP2R1A, PPP2R1B, PRDX2, PRIMPOL, PRKCA, PRKCE, PRKCI, PRKRA, PRMT1, PROS1, PRP4K, PSMA5, PSMB3, PSMF1, PTMA, PUM3, PUS7L, PXK, RAB1B, RAMP1, RANBP2, RB1, RBBP4, RBBP8, RBM6, RECK, RECQL5, RHOG, RHOT2, RIPK4, RPL3, RPL36A, RPL5, RPRD1B, RPS27, RPS3A, RRP12, RUNX1, S100A6, SAMD8, SCD, SDC2, SDHB, SELL, SET, SETX, SFR1, SFXN3, SIKE1, SIPA1L2, SIRT1, SLAIN1, SLC22A23, SLC25A10, SLC26A4, SLC2A6, SLC35B1, SLC41A2, SLC5A6, SLC7A1, SLC7A11, SLC9A1, SLC9A8, SMARCC1, SMPD4, SMURF1, SOS1, SOX8, SP1, SP3, SPATA2, SPATA2L, SPNS1, SREBF1, SSBP2, ST3GAL6, ST6GALNAC6, STIP1, STK38L, STX7, STXBP6, STYXL1, SUPT5H, SUPV3L1, SV2A, SYNE1, TBCE, TBL1X, TCF7L2, TFAM, TFPI2, TGFA, TIAM2, TIGAR, TIMM23, TLR6, TMCO1, TMED4, TMEM65, TNFAIP3, TNS3, TRIM24, TSC22D3, TTC13, TUBA1C, TXLNA, TYMS, UBE2G2, UBE2L6, UBR2, UBXN1, UNG, UROS, USP22, UXS1, VDAC1, VEGFA, VPS4B, VPS8, WIPI1, WNK3, XIAP, ZNF106, ZNF18, ZNF195, ZNF444, ZNF606

Column: NIHMS882515-supplement-Supp_Table_4.xlsx-GSEA_Genesets_Analyzed-MRPL3
Caption: to annotate differentially enriched biological pathways (Fig. 2b, c, Extended Data Fig. 4, and **Supplementary Table 4a–f**)
Genes (349): AARS1, ABLIM3, ACADM, ACTR2, ADAM23, ADAM9, ADAMTS8, ADGRG6, AGO2, AGPAT4, AKAP1, AKAP7, AKT1, ALDH2, ANAPC1, ANAPC5, ANGPT1, ANK3, ANP32B, ANXA5, APOBEC3B, ARHGAP5, ARLN, ARMCX1, ASTN2, ATF3, ATP2B1, ATP5PF, B4GALT4, BAG1, BAIAP2, BCAR3, BCAT1, BCL2, BCL2L11, BCOR, BCS1L, BID, BMS1, BRD2, BRMS1, BTN2A1, CASP7, CCT6A, CDC123, CDC42, CDH11, CDK9, CDKN2A, CDT1, CENPN, CHD9, CHST2, CISD1, CLCN5, CLIP2, CLPP, CNOT8, CNTNAP1, COL11A1, COL9A1, COX17, CROT, CRY1, CSTF1, CTCF, CTDNEP1, CTSF, CYTH3, DAPK3, DBF4, DCAF11, DCTN3, DCXR, DDB2, DDR1, DDX21, DEDD, DERA, DEXI, DGCR8, DHRS7B, DUSP7, DUT, DYRK1B, E2F6, E4F1, EFHC1, EIF1AX, EIF2S2, EIF4EBP1, EIF4H, EML1, ENDOD1, ENTPD6, EPHB2, EPHB4, ERGIC3, ERN1, ERRFI1, EXT2, EYA1, FAAH, FADS2, FAM133B, FAM168B, FAM174B, FANCM, FEM1B, FMR1, FUBP1, FUT4, FYRD1, G3BP2, GABARAPL1, GADD45G, GALNT10, GALNT2, GAMT, GINS1, GLA, GLUD1, GLUL, GNS, GPR176, GRAMD4, GRB10, GSN, GSPT2, GSTA4, GTF2F1, GTPBP4, HFE, HGSNAT, HIPK2, HLA-A, HMGA1, HMGN4, HS6ST1, HSBP1, HSPB1, IBTK, IFI16, IFI6, IGFLR1, IL1RAP, IL6ST, INF2, IPO13, IPO5, IRAK2, JMJD1C, JUP, KATNBL1, KCNK5, KCNN4, KCTD3, KCTD7, KIF1A, KIF22, KLF10, KLF3, KLF5, KLF6, KPNA2, LBR, LCLAT1, LGI2, LIG3, LIMCH1, LY6E, LYAR, MAG, MAGED2, MAMLD1, MAP1LC3B, MAPRE2, MCCC2, MCF2L, MESP1, MFSD2A, MGA, MINDY1, MLLT11, MMP16, MPRIP, MRPL4, MRPS10, MTERF1, MTF2, NABP1, NACA, NAPG, NDUFA2, NDUFS4, NDUFS8, NEMP1, NFATC3, NIPBL, NME7, NOL3, NOP53, NOP56, NPHP1, NPM1, NR3C1, NR4A3, NRTN, NUCLEOLIN, OAS3, OAT, OSBP, P2RX5, PAFAH1B1, PARD3B, PBX1, PCDHAC2, PCGF3, PCLAF, PDGFC, PDLIM2, PGF, PGPEP1, PHF19, PILRB, PIM2, PKN1, PNISR, POLH, POSTN, POU4F1, PPM1E, PPP1R11, PPP2R1A, PPP2R2A, PRDX2, PRKD1, PRNP, PRPS1, PRRX1, PSMB4, PSMF1, PTPN11, PTPRD, PTPRE, QKI, QSOX1, RAB11FIP4, RAB33A, RAB4A, RAF1, RANBP9, RANGAP1, RAP2B, RDH5, RGL1, RIPK4, RIPOR1, RMC1, ROCK2, RPA1, RPAP3, RPL30, RPL4, RPS2, RPS27A, RPS3A, RRAGA, RSF1, RUFY3, RYBP, S100A4, SAXO6, SCFD1, SCHIP1, SDHAF2, SDHB, SEC62, SESN3, SGK1, SGK2, SHC1, SIRT1, SIRT2, SLC12A2, SLC7A1, SLC9A7, SMARCA2, SMIM7, SNCAIP, SNRPD1, SNX9, SOCS7, SOS2, SPC25, SPON2, SRD5A1, SRGN, STOX2, SV2A, SWAP70, SYCE2, TACC1, TADA3, TANC1, TBC1D5, TFAM, TFB2M, TGFA, TGFB1I1, TIGAR, TKT, TM7SF3, TMCC1, TMEFF1, TMEM141, TMEM14A, TNK2, TOP2A, TRIB2, TRPC1, TRPV4, TTC28, TTK, TXNL1, UBA6, VCP, VIRMA, VPS50, WDR6, WEE1, WFDC2, WIPF1, WNK1, WSB2, XPC, XRCC6, YES1, YY1, ZDHHC3, ZDHHC6, ZMIZ2, ZMYND8, ZNF154, ZNF165, ZNF19, ZNF202, ZNF385B, ZNRF2

Column: NIHMS882515-supplement-Supp_Table_4.xlsx-GSEA_Genesets_Analyzed-TIMM8B
Caption: to annotate differentially enriched biological pathways (Fig. 2b, c, Extended Data Fig. 4, and **Supplementary Table 4a–f**)
Genes (356): ABHD4, ACOT13, ACTL6A, ACVR2A, ACVR2B, ADAM9, ADAMTS9, ADGRG6, ADGRL3, ADNP2, ADRA1A, AIRIM, AKR7A3, ALDOC, ALG8, ALMS1, AMDHD2, ANAPC5, ANKH, ANKLE2, ANKRD36B, ARID4A, ARVCF, ATAD2B, ATXN1, B3GNT5, BACE2, BAK1, BCAP31, BCKDK, BEX4, BHLHA15, BHLHE41, BLMH, BORCS7, BUD31, C1orf159, C21orf58, CAAP1, CADM1, CALD1, CAPN1, CARM1, CASP6, CAT, CCND3, CDH11, CDKN1B, CEBPB, CENPF, CENPL, CEP57, CFAP298, CHRM3, CIB1, COL5A2, COL9A2, COMMD7, COPA, COPZ1, COQ10B, CPSF2, CRABP2, CRIM1, CROT, CTCF, CTNNB1, CTNND1, CTR9, CTSB, CXXC5, CYC1, CYCS, CYTH1, DAPK3, DCX, DDB2, DEDD, DEDD2, DENND5A, DFFB, DGKG, DHFR, DLGAP5, DMWD, DNAAF3, DNAJC19, DOP1B, DPH5, DST, DUSP10, DYRK2, EBNA1BP2, ECHS1, EIF2S1, EIF4EBP2, EIF4G1, EIF4H, EIF5B, ELMO2, EMD, EML4, EOLA2, ERO1B, EXOSC5, FADS2, FAM107B, FBN2, FBXO38, FRY, FSTL3, FUCA2, FZD2, GAB2, GCC2, GEMIN2, GLIS2, GLIS3, GLMN, GLUD2, GOPC, GORAB, GPC3, GRB10, H4C4, HASPIN, HBEGF, HGSNAT, HIP1, HIVEP2, HMCN1, HMGA1, HMMR, HMOX1, HNRNPD, HNRNPU, HOXD10, HOXD3, HPCAL1, HTATSF1, ID1, ID3, IDNK, IFNAR2, IFNGR2, IFT43, IFT80, IL6R, IPO5, JRK, KANK2, KDM6B, KIAA1217, KLC2, KMT2E, KPNA1, KPNA3, LDHA, LIMK1, LIMK2, LITAF, LMBR1L, LNP1, LRP3, LRRC49, LRRC59, LTB4R, LY96, MACROH2A1, MAGED1, MCM8, MCOLN2, MED1, MFN1, MIER3, MINAR1, MINK1, MLH3, MMP16, MNT, MPZ, MPZL1, MRPL24, MRPL47, MRPS11, MRPS18A, MRTFB, MSH5, MTF2, MYO1D, NBN, NCOA6, NDUFA10, NDUFS5, NECTIN2, NFX1, NIBAN1, NME3, NOL3, NPEPPS, NR2F2, NT5DC1, NUCLEOLIN, NUDT21, NUF2, NUSAP1, NXT2, OCRL, OGFOD1, ORC2, P3H3, PAN2, PAWR, PBX1, PCBP4, PCNA, PDE4B, PDGFD, PDIA6, PDLIM5, PEX13, PEX3, PLAUR, PLTP, POLA1, POLA2, POLG, POLR1D, PPARA, PPFIA1, PPM1F, PPP1R12B, PPP2R5A, PPP3CB, PRKCD, PRKDC, PRMT2, PRPS2, PRRT3, PSMB5, PSMB9, PTPN12, PTPRE, RAD23B, RAD51AP1, RAE1, RANBP1, RARG, RB1, RCAN1, RDH13, REPS2, RFC5, RHOB, RIN2, RNASE1, ROGDI, RPL23, RPL32, RPL5, RPS28, RRP12, RUNX2, RYBP, SART3, SASS6, SATB1, SDC4, SEC24D, SEL1L3, SEMA5A, SERPINB8, SESN3, SF3B1, SGK1, SGPL1, SH3BGRL2, SHPK, SIRT2, SKP2, SLC11A2, SLC12A4, SLC16A3, SLC16A9, SLC1A4, SLC25A4, SLC4A7, SMARCC1, SMARCC2, SMC3, SMO, SMTN, SORL1, SPEN, SPINT1, SPRY2, SPTAN1, SRSF3, SRSF5, STARD10, STEAP1, STING1, SUMO1, TACC3, TAF1, TAF6L, TAGLN2, TGFBR3, TGIF1, THADA, THBS4, THUMPD1, TIMELESS, TLE6, TMEFF2, TMEM14A, TOP2A, TOR3A, TPM2, TRAF5, TRIM3, TRMT10A, TSPYL2, TTC7A, TUBB4B, TUBB6, TYRP1, UACA, UBE2E1, UBE2W, UCHL1, USP5, VCF1, VMA12, VPS8, VPS9D1, WDR48, WDR54, WEE1, WNK2, WNK3, WWC3, XRCC5, YLPM1, YWHAE, YWHAZ, ZEB2, ZFYVE16, ZMAT1, ZMYND11, ZNF20, ZNF45, ZNF483, ZNF493, ZNF516, ZNF557

Column: NIHMS882515-supplement-Supp_Table_4.xlsx-GSEA_Genesets_Analyzed-UQCR10
Caption: to annotate differentially enriched biological pathways (Fig. 2b, c, Extended Data Fig. 4, and **Supplementary Table 4a–f**)
Genes (345): ACTR1A, ACVR1B, ACVR2A, ADAMTSL1, ADNP, AFG1L, AGO2, AGRN, AHRR, ALAS1, ALDH6A1, AMD1, ANAPC13, ANAPC5, ANG, ANKRA2, APCDD1, APLP2, ARHGEF11, ARID5B, ARL4D, ATF5, ATG12, ATG4D, ATP6V1G1, ATXN1, B2M, B3GALNT1, B4GALT1, BAG1, BAMBI, BANF1, BAP1, BAX, BCL2L12, BET1, BHLHE41, BIRC2, BTBD2, CA9, CAB39L, CASP3, CBFB, CBR3, CCNA2, CD74, CDC20, CDC42, CDH19, CDH2, CDK5R1, CDKN1A, CDKN1C, CEP68, CHAF1A, CHML, CNIH4, CNTRL, COX5B, CRIM1, CRYM, CTSA, CTSL, CYCS, CYTH2, DCAF7, DDHD1, DDX21, DDX49, DEDD2, DEK, DGKB, DHCR24, DHX15, DLG4, DNAJC3, DOP1A, DPYSL3, DSG2, ECT2, EEF1D, EFNB3, EIF1, EIF3H, EIF4G2, EOLA1, ERAP1, ERCC3, FAM149B1, FAM3A, FASTK, FBXO9, FBXW2, FGFR1, FKBP1A, FRMD4B, FUBP1, FXYD6, GALM, GATAD1, GM2A, GMFB, GNAS, GNB4, GNG12, GPR137B, GPX1, GTSE1, GUK1, H2BC5, H4C2, HDAC7, HDAC9, HIRIP3, HLA-A, HPS4, HSPA13, HSPA5, HSPA8, ID2, ID3, IFI16, IFIT2, IGF1R, IL17D, IRX5, ITGA4, ITPKB, JAKMIP2, KALRN, KCNC4, KDM7A, KIAA0930, KIAA1143, KIF2C, KIF4A, KLF11, KLHL6, KLRG2, KRAS, LMBR1L, LOX, LPXN, LRP8, LRRC39, LSG1, LUC7L3, LYSMD2, LYSMD4, MANF, MAPK6, MARS2, MATN1, MATN4, MAZ, MCM5, MCTS1, MDGA2, MDM2, MED14, MKNK1, MRGBP, MRPS10, MSL1, MTF1, NAP1L3, NAPA, NCAM1, NCOA6, NDUFS3, NEK2, NFKBIA, NHP2, NOP10, NOSIP, NQO2, NR2F1, NR6A1, NRL, NSD2, NUPR1, OAS1, OSGIN1, OSMR, P3H4, PABPC1, PARD6B, PARP1, PAX8, PBK, PDGFC, PDGFRA, PDK1, PDLIM1, PDLIM7, PFKP, PGF, PGM3, PHB2, PIGP, PIM1, PIM2, PIM3, PKN3, PLXNB2, PLXNC1, PMAIP1, PNKP, PNO1, POLE, POLL, POMT1, PPARGC1A, PPID, PPM1A, PPP1CA, PPP2R5B, PRIM1, PRKD3, PRMT2, PRMT5, PRNP, PRRX1, PSMB6, PSMF1, PTPRJ, PURB, PUS7L, QKI, QTMAN, RAB10, RAB11B, RACGAP1, RAMP2, RASA3, RBBP4, RCC1, REL, RFX5, RGS2, RHOB, RIPK4, RMDN3, RMI1, RNH1, RO60, RPL6, RPS29, RPS3, RSU1, RTN4, RYK, SAMHD1, SAV1, SCAMP1, SCAND3, SCUBE2, SEC22B, SEC24C, SF3B3, SFRP1, SH2B3, SH3TC1, SHC3, SLC10A7, SLC18A1, SLC25A51, SLC26A4, SLC27A2, SLC2A3, SLC3A2, SLC43A3, SLC5A6, SLC6A8, SLC7A3, SLC9A6, SMARCAD1, SMARCC2, SMC5, SMDT1, SNRNP25, SOS2, SOX4, SPARC, SPC24, SPP1, SPPL2B, SPRED1, SPTBN1, SRGAP3, SRSF10, SRSF3, SRSF7, SSB, STUB1, SYT11, TAGLN, TAOK2, TARDBP, TAX1BP3, TBC1D4, TCF4, TDRD7, TM9SF4, TMEM117, TMEM187, TMEM53, TMOD2, TNFRSF10B, TOM1, TOMM34, TOR1AIP1, TP53BP2, TPM4, TRAF1, TRIM62, TSC22D3, TSPAN13, TST, TUBA4A, TUBGCP2, TUFT1, TYK2, U2SURP, UBALD2, UBAP2L, UBE2G1, UBE2J1, UBE2L3, UBE2Q1, ULK3, UNC119, VCPIP1, WAPL, WWC1, XRCC1, YPEL3, ZCCHC24, ZFR, ZNF165, ZNF23, ZNF703, ZNF79, ZSCAN29, ZW10

Column: NIHMS882515-supplement-Supp_Table_4.xlsx-GSEA_Genesets_Analyzed-VDAC2
Caption: to annotate differentially enriched biological pathways (Fig. 2b, c, Extended Data Fig. 4, and **Supplementary Table 4a–f**)
Genes (340): ABCA2, ABCA7, ACBD5, ACO1, ACTR1B, ADAM17, ADAMTSL3, AFF1, AIMP2, AKAP5, AKR7A2, AKT1, ALDH3A2, ALG8, ALX1, AMIGO2, AMPD2, ANKRD13D, AOC2, APTX, ARAP1, ARHGEF17, ARL6IP5, ARPC4, ART3, ATG7, ATP11B, BBS9, BEX3, BMAL2, BNIP2, BRPF1, C19orf12, CA12, CAB39, CALM1, CASP4, CASP8, CASP8AP2, CAV2, CAVIN1, CCDC91, CCNE1, CD207, CDCA8, CDK7, CDKN1B, CDKN1C, CGAS, CHD2, CHD9, CILK1, CKS1B, CLCN7, CMPK2, CNBP, CNN3, COL6A2, CPSF6, CSNK2A2, CYCS, CYRIB, CYTH2, DDB1, DDX1, DDX54, DENND5A, DHCR24, DHFR, DHRS7B, DNAJC1, DPCD, DPY19L2, DZIP3, EDIL3, EIF1, EIF3E, EIF4A3, EIF4EBP1, EIF5, ELFN2, EPOP, ERAP1, ERCC2, ETS1, EVI2A, EXOC7, FANCI, FASTKD1, FBXW2, FDFT1, FOXD1, FOXP2, FSCN1, G6PC3, GALNT10, GCLM, GEMIN4, GJA1, GLCE, GLDC, GLI3, GMCL1, GMNN, GNAI3, GORASP2, GPN3, GPSM1, GRID2, GRN, GSTM2, GTPBP4, H3C13, H4C8, HAPSTR1, HAUS6, HCFC1, HEBP2, HLA-E, HMGN5, HMGXB4, HMOX1, HSP90AB1, ID1, ID2, IDS, IFIT1, IFNAR1, IFNAR2, IGF2BP2, INF2, INHA, IP6K1, IQGAP1, IRF2BPL, ISOC1, ITGA6, KARS1, KCNK5, KIF1B, KIF2C, KLHL13, LAMA3, LAMC1, LARP4B, LHFPL6, LIMS1, LLGL2, LMCD1, LPL, LYPD6, MAGEA11, MARCKSL1, MAX, MCM7, MDM4, MED18, MET, METTL17, MFN2, MICB, MIGA1, MRE11, MRPL11, MRPL19, MRPS18B, MRPS7, MSRB2, MTAP, MTMR9, MXRA7, MYDGF, MYH9, MYLK, NDC80, NDST1, NDUFA8, NDUFS4, NFX1, NFYC, NPR3, NR1D2, NR1H2, NT5E, NUP155, NUP98, NUSAP1, NXT2, PACSIN2, PARD3B, PARP8, PC, PCBP1, PCTP, PDGFRL, PHLDA1, PHLDA3, PIGA, PIGK, PIK3IP1, PIM1, PINK1, PIR, PKN1, PLAUR, PLCB4, PLEC, PLIN3, PLK4, PLXNB2, PMAIP1, PMS1, PMVK, PNP, POP5, PPARGC1B, PPIH, PPP1R9B, PPP2R5C, PPP6R2, PRDX2, PRDX4, PRDX5, PRKAR1A, PRKD1, PRMT7, PRPS1, PSEN1, PSEN2, PSMB7, PSMD4, PSMD7, PTPRCAP, PTPRK, PURB, PWWP2B, PXMP4, RAB28, RAB2A, RAB42, RALB, RANBP2, RAPGEF4, RARG, RASGRP1, RBL1, RBMS1, RCAN2, RCHY1, RETREG3, REV3L, RFX3, RGS19, RINT1, RNF13, RNF170, RPL23A, RPL37, RPL7, RRAS2, RSAD1, S100B, SDC1, SEC22C, SEMA3C, SEPHS1, SFXN1, SH3D19, SHOX2, SLC24A1, SLC25A1, SLC25A10, SLC25A33, SLC30A4, SLC35B4, SMAD1, SMAD5, SMYD3, SNRPB2, SNX13, SNX5, SOX2, SPAG16, SPAG9, SPRY2, SPTBN1, SPTBN2, SQSTM1, SRF, SRGN, SSR4, STOM, STUB1, SUCLG2, SYTL2, TAX1BP3, TBCA, TCAF1, TCEAL8, TIMM44, TIMM50, TKT, TMEM123, TMEM135, TNPO1, TOP2B, TPRA1, TRIM32, TSC22D3, TSPAN3, TWF1, UBE2N, UBE2S, UBQLN4, UFD1, UGP2, UGT8, UPF3B, UROD, USP34, VPS33B, VPS9D1, WARS1, WFS1, WNK2, XK, YAF2, ZDHHC16, ZEB1, ZFR, ZNF202, ZNF26, ZNF318, ZNF444, ZNF483, ZNF532, ZNF623, ZNF658, ZNF678, ZW10

Column: NIHMS882515-supplement-Supp_Table_4.xlsx-GSEA_Genesets_Analyzed-PDP1
Caption: to annotate differentially enriched biological pathways (Fig. 2b, c, Extended Data Fig. 4, and **Supplementary Table 4a–f**)
Genes (341): AASDH, ABCB9, ABL1, ACADM, ACVR1B, ADAM9, ADCY8, ADNP, ADRM1, ALCAM, ANXA1, APH1A, APLP1, ARPC2, ATF7, ATG4C, B3GNT7, BACE1, BBOF1, BCAT1, BID, BMP1, BPGM, BTG1, BUB1B, CABYR, CALM1, CAMTA2, CARD8, CASP3, CASP8, CAT, CCDC6, CCDC71, CCND1, CCNG1, CCSER2, CDC25B, CDCA4, CDK1, CDKN3, CENPT, CEP350, CHD1, CIMAP3, CKLF, CNOT8, COPZ2, COX6B1, CPSF3, CSGALNACT1, CSNK1D, CTBS, CTCF, CTH, CTSA, CTSC, CUL7, CUX1, CYFIP1, CYTH3, DCC, DDB2, DDIT3, DDR1, DEPTOR, DGCR2, DGKD, DHX40, DIS3, DMRT2, DNAJB1, DNAJB11, DOK1, DPP3, DR1, DRC10, DUSP22, E2F1, E2F8, ECI2, ECT2, EED, EGFLAM, EIF2S2, EIF4EBP2, EIF4G1, ELFN1, ELOVL2, EMP2, EMSY, EPB41L2, ERF, ERP44, ETFBKMT, FAM131B, FANCF, FASTKD1, FERMT1, FGD6, FGFR4, FGFRL1, FIS1, FKBP5, FLNA, FLOT2, FMNL2, FMNL3, FOXN2, FOXP2, FRY, FURIN, GALNT6, GATAD2A, GFM2, GINS2, GK, GM2A, GMFG, GOSR1, GPAT4, GPD1, GPRASP3, GTF2E1, H1-0, H2AC6, H2BC15, HBP1, HDAC8, HELB, HJURP, HK2, HLA-B, HLA-DMA, HLTF, HNRNPR, HPSE, HS6ST1, HSPA6, ID1, IFI16, IPO4, IRAK1BP1, ITGA2, ITGA6, ITPKC, ITPRID2, JUND, KANK1, KBTBD11, KIF11, KIF14, KIF15, KIF3B, KITLG, KLHL8, KPNA2, LAMA2, LAMC1, LEKR1, LETMD1, LIG1, LIPG, LPL, LRP8, LTBP1, LUM, LUZP1, MAL, MAP2K5, MAP4, MARCKS, MECR, MED24, MED30, MEF2C, MGLL, MKI67, MOAP1, MORN2, MRFAP1L1, MRPS18B, NAA38, NBPF14, NCAPD3, NCAPG, NCKIPSD, NDE1, NDRG3, NDST1, NDUFAF1, NDUFB3, NDUFS4, NDUFS8, NFYB, NIFK, NLE1, NPAS2, NRP1, NRXN1, NUF2, OPTN, PAK2, PBX2, PCBP2, PCGF2, PDGFA, PDGFRA, PDHB, PFKM, PHACTR2, PHKA2, PHLDA1, PIK3CD, PIR, PLAC1, PLCD1, PNISR, POLE3, POPDC1, PPARGC1A, PPIC, PPIF, PPIH, PPP1R3C, PPP2R1A, PPP2R5D, PRDX3, PRKCE, PRMT5, PSEN1, PSEN2, PSMB8, PSMD12, PSMD6, PTBP1, PTGES3, PTN, PTP4A3, PTPN12, PUF60, PUM1, PWP2, QDPR, RAB4B, RAD9A, RARS1, RB1CC1, RBL2, RCC2, RER1, RGS12, RHOA, RND3, RNF114, RPL7A, RPS3A, S100A13, SAP30, SASH1, SCUBE1, SEC23A, SERP1, SERPINA3, SERPINB6, SGCB, SGCD, SH3BP4, SHQ1, SHROOM3, SLC19A2, SLC25A25, SLC25A37, SLC41A1, SLC43A1, SLC46A3, SLC52A2, SLC71A2, SLC8A3, SLIT2, SMG1, SMUG1, SNRPC, SOCS3, SOD2, SOX2, SPAG8, SRC, SRI, ST3GAL6, STAG2, STXBP1, STXBP6, SYTL2, TANK, TBC1D7, TCF7, TFDP1, TGFB1I1, THBS1, TLK2, TM9SF4, TMED9, TMEM14A, TMEM177, TNFRSF1A, TNFSF10, TOP2A, TOR3A, TP53INP2, TPST1, TRAIP, TSC22D3, TTK, TUBGCP2, TUFT1, TWSG1, TYRO3, UBE2N, UBE2S, UBE3A, UBE3C, UBXN1, UGCG, UGGT1, UHRF1, UPF3A, UQCRH, USP16, USP18, USP32, VMP1, VPS13C, WARS1, WFS1, XPO6, YWHAH, ZNF28, ZNF439, ZNF510, ZNF580
